Source: Rummagene, which extracts columns of genes from supplementary tables. Genes are given as human symbols even where the study used another organism, and not in the table's order.

Genes (14): EFNA5, HLA-C, IFNL2, KIR2DS3, LPL, LRRC4B, LTA, MDK, NECTIN3, NPY, PGF, PLG, TCN2, WNT7B
Column: 41467_2022_30755_MOESM4_ESM.xlsx-SuppTable4-Transmitter_symbol

Genes (14): CNR1, EPHA4, FLT1, IL10RB, ITGB1, KIR2DS4, LRP5, NEGR1, NPFFR2, SDC1, TIGIT, TNFRSF1A, UNC5D, VCAN
Column: 41467_2022_30755_MOESM4_ESM.xlsx-SuppTable4-Receiver_symbol

Paper: PMC9184522
